Paper: PMC11513912
Gene lists read by software from the paper's tables and supplementary files (Rummagene). Names were converted to human gene symbols, whatever the organism studied; row order is not kept.

Column: pnas.2414377121.sd01.xlsx-Sheet1-Unnamed_0
Genes (39): ASPM ATP5ME ATXN10 CCNA2 CDKN2A CHRAC1 CNIH4 COX20 DNAJC9 FRG1 GEMIN4 GIGYF2 GNB1 HDGFL2 HEXA IST1 KIF6 LSS MMRN2 MRPS7 NAA10 NIF3L1 NOL11 NUP50 OAS3 PAM16 PDCD4 PLSCR1 POP7 PPIG PTPN11 RABIF RB1CC1 SCD SQSTM1 STX7 THUMPD1 TRIM47 VWA8
